Paper: PMC9418004
Gene lists read by software from the paper's tables and supplementary files (Rummagene). Names were converted to human gene symbols, whatever the organism studied; row order is not kept.

Column: 41388_2022_2411_MOESM1_ESM.docx-2-Item
Caption: (Fig. 1E), especially reduced in patients with advanced stage than the early stage (Fig. **S1A**)  supplementary materials
Genes (22): ACP5, ACTG2, ANKRD2, ASMTL, CEND1, CHST13, CYP26A1, EPAS1, GAPDH, GJA5, GPRC5A, LRCH1, LRG1, MAGEB2, METTL3, MFAP4, PLAA, SAMTOR, SLCO2A1, SPN, TRPC3, UHMK1
